Paper: PMC10962132
Gene lists read by software from the paper's tables and supplementary files (Rummagene). Names were converted to human gene symbols, whatever the organism studied; row order is not kept.

Column: 13148_2024_1661_MOESM3_ESM.xlsx-Supplementary_table_13-Unnamed_2; 13148_2024_1661_MOESM3_ESM.xlsx-Supplementary_table_14-Unnamed_3; 13148_2024_1661_MOESM3_ESM.xlsx-Supplementary_table_16-Unnamed_2; 13148_2024_1661_MOESM3_ESM.xlsx-Supplementary_table_18-Unnamed_2; 13148_2024_1661_MOESM3_ESM.xlsx-Supplementary_table_19-Unnamed_2; and 6 more
Genes (81): PAPPA, CCL25, CD163, LY9, MRC2, CXCL11, GHR, SELE, ADIPOQ, ICAM5, STC1, RARRES2, ENPP7, FAP, FCGR3B, F7, MMP9, NTRK3, CXCL10, TNFRSF1B, ESM1, WFIKKN2, BMP1, THBS2, INSR, IGFBP1, CCL17, RETN, SELL, AFM, LYZ, B2M, LTF, LGALS3BP, IGFBP4, HGFAC, SERPINA3, CCL18, VCAM1, IL19, CLEC11A, LGALS4, CRP, ADAMTS13, PIGR, FCER2, OMD, S100A9, NOTCH1, IDUA, EDA, BCAM, TPSB2, MPL, C9, CNTN4, MMP2, SEMA3E, MST1, PRSS2, CD209, SPOCK2, CD48, GZMA, GNLY, MPO, CCL21, MMP12, ACY1, MMP1, CHIT1, CD5L, TNFRSF17, SLITRK5, CCL22, NCAM1, SHBG, SERPIND1, C5, MIA, GP1BA
